Paper: PMC13679627
Gene lists read by software from the paper's tables and supplementary files (Rummagene). Names were converted to human gene symbols, whatever the organism studied; row order is not kept.

Column: mmc1.docx-0-Supplementary_Table_1_List_and_details_of_the_immunohistochemical_antibody_markers_used_in_this_study_1
Genes (13): BCL2 BCL6 CD2 CD4 CD5 CD7 CD8A MYC PAX5 POU2AF1 PWWP3A SDC1 TNFRSF8

Column: mmc2.docx-0-Supplementary_Table_2_List_of_432_genes_included_in_the_SolidAccu-Lymphoma_Panel_v_2_0
Genes (35): ABCG2 ANKIB1 AURKB BCR CARD11 CD22 CDK4 CPXM2 DAB2IP EGFR ESR1 FBXW7 FOXP1 GRK6 H2AC16 HTR1B IL3RA JAK2 KMT2A MALT1 MDH1B MTOR NFATC1 NOTCH2 PDCD1LG2 PLCG1 RAF1 RHOH SH3BP4 SOCS2 STAT3 TERT TNFRSF8 TTC28 YES1

Column: mmc2.docx-0-Supplementary_Table_2_List_of_432_genes_included_in_the_SolidAccu-Lymphoma_Panel_v_2_0_1
Genes (35): ABHD17A ANKRD11 B2M BIRC3 CASP10 CD274 CDK6 CRBN DAPP1 EIF3A ETF1 FGFR1 FRK GSK3B H2AC17 ID2 IL6R JAK3 KMT2B MAP2K1 MDM2 MUC1 NFATC2 NPM1 PDGFRB PLCG2 PRKD2 RAG1 RHOT2 SLAMF7 SOCS3 STAT4 TET1 TYK2 ZNF813

Column: mmc2.docx-0-Supplementary_Table_2_List_of_432_genes_included_in_the_SolidAccu-Lymphoma_Panel_v_2_0_2
Genes (35): ABL1 ANO10 BAP1 BLK CCDC13 CD28 CDK8 CREBBP DCLRE1C EML5 ETS1 FGFR2 FYN HCK ID3 IL7 JUN KMT2C MAP2K2 MDM4 MUC2 NFATC3 NR0B1 PDK1 POU2AF1 PRKCQ PRND RAG2 RICTOR SLC1A4 SORCS3 STAT5A TET2 TP53 UBXN11

Column: mmc2.docx-0-Supplementary_Table_2_List_of_432_genes_included_in_the_SolidAccu-Lymphoma_Panel_v_2_0_3
Genes (36): ACTB APC BCL10 BRAF CCNA1 CD37 CDKN1B CSF1R DDR2 EP300 ETV1 FGFR3 FZD5 H2BC11 HDAC1 IDH1 IL7R KALRN KMT2D MAP2K4 MED12 MYC NFATC4 NTRK1 PEX2 POU2F2 PTCH1 RARA RNASEH2B SMAD2 SOS2 STAT5B TET3 TP63 USO1 ZAP70

Column: mmc2.docx-0-Supplementary_Table_2_List_of_432_genes_included_in_the_SolidAccu-Lymphoma_Panel_v_2_0_4
Genes (36): ADA ARAF BCL11A BRCA1 CCND1 CD38 CDKN2A CSNK1A1 DDX3X EPHB1 ETV5 FGR GALM H2BC12 HDAC4 IDH2 ILF2 KCNH2 KRAS MAP3K1 MEF2B MYCL NFKBIA NTRK2 PIK3CA PPM1H PTCH2 RASSF1 ROS1 SMAD4 SOX10 STAT6 TJP1 TRAF2 TRAF6 VAV1

Column: mmc2.docx-0-Supplementary_Table_2_List_of_432_genes_included_in_the_SolidAccu-Lymphoma_Panel_v_2_0_5
Genes (35): ADA2 ARID1A BCL11B BRCA2 CCND2 CD40 CDKN2B CTCF DHX16 EPHB4 ETV6 FLI1 GATA3 H2BC17 HDAC7 IFI6 IRAK1 KCNH5 LCK MAP3K13 MAPK8 MEF2C MYCN NFKBIZ NTRK3 PIK3CB PPP3CA PTEN RUNX1 SMARCA1 SOX2 STK11 TLL2 TRAF3 VHL

Column: mmc2.docx-0-Supplementary_Table_2_List_of_432_genes_included_in_the_SolidAccu-Lymphoma_Panel_v_2_0_6
Genes (34): AHR ARID1B BCL2 BRD2 CCND3 CD58 CDKN2C CTLA4 DIAPH2 EPSTI1 EWSR1 FLNC FOS GNA11 HIPK4 IFNGR1 IRAK4 KDR LEF1 MAP3K14 MET NHEJ1 P2RY8 PIK3CD PPP3CB PTK2 RB1 SCPEP1 SMARCA4 SOX3 SVOPL TMCC1 TRAF5 WDFY3

Column: mmc2.docx-0-Supplementary_Table_2_List_of_432_genes_included_in_the_SolidAccu-Lymphoma_Panel_v_2_0_7
Genes (36): AICDA ARID2 BCL2L2 BRD3 CCNE1 CD79A CDC42 CEP128 CTNNB1 DNMT3A ERBB2 EZH2 FLT3 GNA13 H1-2 HNF1A IGF1R IRF1 KIF4B LIG4 MAP3K6 MGAT3 MYO6 NHSL2 PAX5 PIK3CG PPP3CC PTPN1 RBP1 SDK1 SMARCAL1 SPATA31A3 SYK TMPRSS2 TRAPPC10 WIF1

Column: mmc2.docx-0-Supplementary_Table_2_List_of_432_genes_included_in_the_SolidAccu-Lymphoma_Panel_v_2_0_8
Genes (36): AKT1 ATF7IP BCL6 BRD4 CCR4 CD79B CHEK1 CUX1 DOCK2 ERBB3 FAM3C FNBP4 GNAQ H1-3 HRAS IGSF21 IRF4 KIFAP3 LILRB1 MAP3K7 MIOS NCAPG NKG7 PCDH20 PIK3R1 PPP3R1 PTPN11 RAC1 REL SETBP1 SMARCB1 SRC TBL1X TNFAIP3 TRRAP WIPF2

Column: mmc2.docx-0-Supplementary_Table_2_List_of_432_genes_included_in_the_SolidAccu-Lymphoma_Panel_v_2_0_9
Genes (36): AKT2 ATM BCL7A BTG1 CCR7 CDH1 CHEK2 CXCL10 DUSP1 ERBB4 FANCL FOXO1 GNAS H1-4 HSP90AA1 IKBKB IRF8 KIT KLF2 LRRC34 MAPK1 MISP NF1 NKX2-2 PCLO PIK3R2 PPP3R2 PTPRC RET SETD2 SMARCD1 STAB2 TBL1XR1 TNFRSF11A TSC1 WT1

Column: mmc2.docx-0-Supplementary_Table_2_List_of_432_genes_included_in_the_SolidAccu-Lymphoma_Panel_v_2_0_10
Genes (33): AKT3 ATRX BCOR BTK CCT6B CDH9 CXCR4 DUSP22 ERG FOXO3 GPC6 H2AC6 HSPA6 IKBKE ITK KLF6 LYN MAPK3 MLH1 NF2 NMT1 PDCD1 PIM1 PRDM1 PTPRD RFX7 SF3B1 SMO STAT1 TCF3 TNFRSF14 TSC2 XBP1

Column: mmc2.docx-0-Supplementary_Table_2_List_of_432_genes_included_in_the_SolidAccu-Lymphoma_Panel_v_2_0_11
Genes (35): ALK AURKA BCORL1 CACNA1D CD19 CDK12 CIITA CYREN DUSP9 ESCO1 FBP1 FOXO4 GPR157 H2AC11 HSPD1 IKBKG JAK1 KLHL6 MAF MCL1 MPL NFAT5 NOTCH1 PDCD11 PLCB1 PRKCB RAB11FIP5 RHOA SGK1 SOCS1 STAT2 TCL1A TNFRSF17 TSGA10 XPO1
